Source: Rummagene, which extracts columns of genes from supplementary tables. Genes are given as human symbols even where the study used another organism, and not in the table's order.

Genes (46): ADA, ARHGEF9, BCL2, BMP4, CASP1, CCND1, CDC42, CDKN1A, CEL, CHI3L1, CLU, COL2A1, COL3A1, COMT, CSN3, DCN, FABP3, FSTL1, HNRNPA1, INHA, INHBB, LALBA, LBP, LCN2, LTF, MMP12, MPEG1, MYC, NR1I4, PHLDA1, PLIN2, PPP1CB, PRDX1, PRKAA2, PTP4A1, PYGM, RBBP7, RBP1, SP3, SPP1, TGFB3, TMSB4X, TP53, VAMP1, ZFP91, ZKSCAN7
Column: bcr1029.nxml--Abbreviation
Caption: have focused on finding molecular changes as a mechanism of pregnancy-induced protection [57-64] (Table **2**)  Genes found after pregnancy or pregnancy-like conditions in the mammary gland (Stem cells 2)ADAADFPBCL2BCL-XLBCL-XSBMP4CAR2CELCSNACSNBCSNGCSNKCASP1COMTCDC42CHI3L1CLUMYCCOL2A1COL3A1CCND1CDKN1ADCNEXPIFABP3FSTL1MTDG/TDGPRDX1HNRPA1IgAIgGIgMINHAINHBBIDB2KIG LCLALBALTFLCN2LBPLYPMPEG1MMP12ARHGEF9PYGMPHLDA1PRDAA1/AMPKPRKAA2PPP1CBRBBP7RBP1RZFPSPP1SP3SCOADTMSB4XTNSFTGFB3TP53PTP4A1VAMP1WAPZFPPZF

Paper: PMC1143568
